Source: Rummagene, which extracts columns of genes from supplementary tables. Genes are given as human symbols even where the study used another organism, and not in the table's order.

Genes (2378): ABHD14B, ABI1, ABLIM1, ABRACL, ACADM, ACADVL, ACAP1, ACAP2, ACO2, ACP1, ACP5, ACTB, ACTG1, ACTR10, ACTR2, ACTR3, ACY3, ACYP2, ADA, ADAM28, ADGRE5, ADI1, ADK, ADORA2A, ADRM1, ADSL, AFF2, AFF3, AFF4, AGPAT5, AHCY, AHNAK, AHSA1, AIM2, AK2, AKAP13, AKIRIN1, AKIRIN2, AKR1A1, AKR1B1, ALDH2, ALDOA, ALG13, ALG3, ALG5, ALOX5, ALOX5AP, AMD1, AMFR, ANAPC11, ANAPC15, ANAPC5, ANKRD12, ANKRD13A, ANKRD28, ANKRD33B, ANKRD44, ANP32A, ANP32B, ANP32E, ANTKMT, ANXA11, ANXA2, ANXA5, ANXA6, AP1B1, AP1G2, AP2M1, AP2S1, APBB1IP, APH1A, APLP2, APOBEC3B, AQP3, AREG, ARF1, ARF5, ARF6, ARFGAP3, ARGLU1, ARHGAP15, ARHGAP17, ARHGAP24, ARHGAP25, ARHGAP4, ARHGAP9, ARHGDIA, ARHGDIB, ARHGEF1, ARHGEF11, ARHGEF7, ARID4B, ARID5A, ARID5B, ARL2BP, ARL4A, ARL6IP1, ARL6IP4, ARL6IP5, ARL8B, ARLN, ARPC1A, ARPC1B, ARPC2, ARPC3, ARPC4, ARPC5, ARPC5L, ARPP19, ARRDC1, ARRDC2, ARSA, ASAP1, ASPM, ATAD2, ATF3, ATF7IP, ATG12, ATG3, ATM, ATOX1, ATP1A1, ATP2A3, ATP2B1, ATP5F1A, ATP5F1B, ATP5F1C, ATP5F1D, ATP5F1E, ATP5IF1, ATP5MC1, ATP5MC2, ATP5MC3, ATP5ME, ATP5MF, ATP5MG, ATP5MJ, ATP5MK, ATP5PB, ATP5PD, ATP5PF, ATP6V0B, ATP6V0C, ATP6V0D1, ATP6V0E1, ATP6V1A, ATP6V1E1, ATP6V1F, ATP6V1G1, ATP6V1H, ATP8A1, ATRAID, ATXN10, AUP1, AURKAIP1, AURKB, AZIN1, B4GALT1, B4GALT3, B9D1, BACH1, BACH2, BAG2, BAG6, BAIAP2L1, BANF1, BANK1, BASP1, BAX, BAZ1A, BBX, BCAR3, BCAS2, BCAS4, BCKDK, BCL11A, BCL2, BCL2A1, BCL2L11, BCL2L12, BCL3, BCL6, BCL7A, BCL7B, BCLAF1, BECN1, BFSP2, BHLHE40, BHLHE41, BIK, BIRC3, BIRC5, BIRC6, BLCAP, BLK, BLNK, BLOC1S2, BLOC1S6, BNIP2, BNIP3L, BOLA3, BORCS5, BPNT1, BPTF, BRD2, BRD4, BRI3BP, BRK1, BRWD1, BSCL2, BSG, BST2, BTBD1, BTF3, BTG1, BTK, BUB1, BUB3, BUD23, BUD31, BZW1, C11orf24, C11orf58, C11orf98, C12orf75, C19orf53, C1D, C1QBP, C1orf162, C21orf91, CACYBP, CADM1, CALHM6, CALM1, CALM2, CALM3, CALR, CALU, CAMK1, CAMK1D, CAMK2D, CANX, CAP1, CAPG, CAPN1, CAPZA1, CAPZA2, CAPZB, CARHSP1, CASP3, CAST, CAT, CAV1, CBLB, CBX3, CBX5, CCAR1, CCDC12, CCDC124, CCDC126, CCDC138, CCDC167, CCDC50, CCDC6, CCDC69, CCDC88A, CCDC90B, CCNA2, CCNB1, CCNB1IP1, CCNB2, CCNC, CCND2, CCND3, CCNDBP1, CCNG1, CCNG2, CCNI, CCR1, CCR2, CCR6, CCR7, CCT2, CCT3, CCT4, CCT5, CCT6A, CCT7, CCT8, CD164, CD180, CD19, CD22, CD24, CD2AP, CD2BP2, CD320, CD37, CD38, CD40, CD44, CD47, CD48, CD52, CD53, CD55, CD59, CD63, CD69, CD70, CD72, CD74, CD79A, CD79B, CD81, CD82, CD83, CD86, CD99, CDC20, CDC25B, CDC37, CDC42, CDC42EP3, CDC42SE1, CDC42SE2, CDC6, CDC73, CDCA3, CDCA5, CDCA7, CDCA7L, CDK1, CDK13, CDK2AP2, CDK6, CDKN1A, CDKN2A, CDKN3, CDT1, CDV3, CELF1, CELF2, CEMIP2, CENPA, CENPE, CENPF, CENPM, CENPN, CENPU, CENPW, CEP128, CEP57, CERS4, CFL1, CFLAR, CGGBP1, CHCHD1, CHCHD2, CHCHD7, CHD1, CHD2, CHI3L2, CHIC2, CHID1, CHMP1B, CHMP2A, CHMP7, CHORDC1, CHPF, CHRAC1, CHST12, CHST2, CHTF8, CHURC1, CIAO2A, CIAO2B, CIB1, CIBAR2, CIRBP, CISD2, CITED2, CKAP4, CKLF, CKS1B, CKS2, CLEC12A, CLEC17A, CLEC2B, CLEC2D, CLIC1, CLIC4, CLINT1, CLN6, CLPP, CLPTM1L, CLSPN, CLTA, CLTC, CMC2, CMTM6, CNBP, CNIH1, CNN2, CNOT2, CNOT7, CNPPD1, CNPY3, CNTRL, COA3, COBLL1, COL19A1, COL9A3, COMMD1, COMMD4, COMMD6, COMMD7, COMMD8, COPB2, COPE, COPG1, COPS3, COPS9, COPZ1, CORO1A, COTL1, COX11, COX16, COX17, COX4I1, COX5A, COX5B, COX6A1, COX6B1, COX6C, COX7A2, COX7A2L, COX7B, COX7C, COX8A, COXFA4, CPEB4, CPNE3, CPNE5, CPSF6, CR2, CREB1, CREB3L2, CRELD2, CREM, CRIP1, CS, CSK, CSNK1A1, CSNK1D, CSNK2B, CSRNP1, CSRP1, CSTB, CTNNB1, CTSA, CTSD, CTSH, CTSS, CUL3, CUTA, CUX1, CXCR4, CXCR5, CYB561A3, CYB5B, CYB5R3, CYBB, CYC1, CYCS, CYFIP2, CYRIA, CYRIB, CYSTM1, CYTH1, CYTIP, DAAM1, DAD1, DAPP1, DARS1, DAZAP1, DAZAP2, DBI, DBNL, DCAF12, DCAF7, DCK, DCP2, DCPS, DCTN2, DCTN3, DCTPP1, DCUN1D1, DCXR, DDAH2, DDB1, DDOST, DDT, DDX17, DDX21, DDX24, DDX27, DDX39A, DDX3X, DDX5, DDX50, DDX51, DDX54, DDX6, DEF8, DEGS1, DEK, DERL1, DERL3, DESI1, DESI2, DGKD, DGUOK, DHFR, DIAPH3, DMAC1, DMD, DMTF1, DMXL1, DNAAF1, DNAJA1, DNAJB1, DNAJB11, DNAJB2, DNAJB6, DNAJB9, DNAJC1, DNAJC10, DNAJC11, DNAJC15, DNAJC3, DNAJC7, DNAJC8, DNAJC9, DNMT1, DNTTIP2, DOCK2, DOCK8, DPH7, DPM2, DPM3, DR1, DRAM2, DRAP1, DSTN, DTYMK, DUSP1, DUSP10, DUSP2, DUSP21, DUSP4, DUSP5, DUT, DYNC2I2, DYNLL1, E2F5, EAF2, EBF1, EBNA1BP2, EBP, EBPL, EDEM1, EDEM2, EDF1, EEF1A1, EEF1B2, EEF1D, EEF1E1, EEF1G, EEF2, EEIG1, EEPD1, EGLN2, EHD1, EHMT1, EIF1, EIF1B, EIF2A, EIF2AK3, EIF2B1, EIF2S2, EIF2S3, EIF3A, EIF3D, EIF3E, EIF3F, EIF3G, EIF3H, EIF3I, EIF3K, EIF3L, EIF3M, EIF4A2, EIF4A3, EIF4B, EIF4E2, EIF4G1, EIF4G2, EIF4H, EIF5, EIF5A, EIF6, ELAVL1, ELF1, ELL2, ELL3, ELMO1, ELOB, ELOC, ELOVL5, EMB, EMC4, EMC6, EMC7, EMD, EML4, EMP3, ENO1, ENOPH1, ENSA, ENY2, EPC1, EPN1, EPS15, EPS15L1, EPSTI1, ERGIC3, ERH, ERLEC1, ERN1, ERP44, ESD, ETF1, ETFA, ETFB, ETS1, EVI2B, EVL, EWSR1, EXOSC4, EXOSC8, EYA3, EZH2, EZR, FABP5, FAM107B, FAM13B, FAM174C, FAM3C, FAM76B, FANCA, FAU, FBL, FBXO30, FBXW7, FCER2, FCMR, FCRL1, FCRL3, FCRL5, FCRLA, FDFT1, FDPS, FDX1, FEN1, FERMT3, FGD2, FGD6, FH, FIBP, FIS1, FKBP11, FKBP1A, FKBP2, FKBP3, FKBP4, FKBP5, FLI1, FLNA, FMNL1, FNBP1, FNBP4, FNDC3A, FNDC3B, FNTA, FOS, FOSB, FOXN3, FOXP1, FOXRED1, FTH1, FTSJ1, FUCA2, FUS, FXN, FXR1, FXYD5, FYTTD1, G3BP1, G3BP2, GABARAPL2, GADD45A, GADD45B, GADD45GIP1, GAPDH, GAS6, GCA, GCC2, GCH1, GCHFR, GCSAM, GCSH, GDI2, GFOD1, GGA2, GGCT, GGH, GHITM, GID8, GINS2, GIT2, GK, GLIPR1, GLRX, GLRX3, GLRX5, GLS, GLUL, GMDS, GMFB, GMFG, GMNN, GMPPA, GMPPB, GNA13, GNAI2, GNAI3, GNAS, GNB1, GNB2, GNB5, GNG10, GNG2, GNG5, GOT1, GOT2, GPAA1, GPBP1, GPR132, GPR137B, GPR18, GPR183, GPSM3, GPX4, GRB2, GRHPR, GRSF1, GSN, GSPT1, GSTK1, GSTP1, GTF2A2, GTF2B, GTF2E2, GTF2I, GTF3A, GTF3C6, GTSE1, GUK1, GUSB, GYPC, H1-10, H1-2, H1-3, H1-4, H1-5, H2AC11, H2AC12, H2AC13, H2AC14, H2AC16, H2AC17, H2AC19, H2AC6, H2AC8, H2AJ, H2AX, H2AZ1, H2AZ2, H2BC11, H2BC12, H2BC9, H3-3A, H3C12, H3C2, H3C3, H3C8, H4C3, HADHA, HADHB, HAX1, HCLS1, HCST, HDAC1, HDAC7, HDDC2, HDLBP, HELLS, HELZ, HERC4, HHEX, HIF1A, HIGD2A, HINT1, HINT2, HLA-A, HLA-B, HLA-DMA, HLA-DMB, HLA-DOA, HLA-DOB, HLA-DPA1, HLA-DPB1, HLA-DQA1, HLA-DQA2, HLA-DQB1, HLA-DRA, HLA-DRB1, HLA-DRB5, HLA-E, HLA-F, HM13, HMBS, HMCES, HMGA1, HMGB1, HMGB2, HMGB3, HMGN1, HMGN2, HMGN3, HNRNPA0, HNRNPA1, HNRNPA2B1, HNRNPA3, HNRNPAB, HNRNPC, HNRNPD, HNRNPDL, HNRNPF, HNRNPH1, HNRNPH3, HNRNPK, HNRNPL, HNRNPM, HNRNPR, HNRNPU, HNRNPUL1, HOPX, HPS1, HRK, HS2ST1, HSBP1, HSD17B10, HSD17B12, HSF1, HSP90AB1, HSP90B1, HSPA1A, HSPA1B, HSPA4, HSPA5, HSPA6, HSPA8, HSPA9, HSPB1, HSPD1, HSPE1, HSPH1, HTR3A, HVCN1, HYOU1, IAH1, ICAM2, ID3, IDH2, IDH3B, IDI1, IDS, IER2, IER3IP1, IFI27L1, IFI35, IFI6, IFITM2, IFNAR2, IFNGR2, IFNLR1, IFT25, IFT57, IGBP1, IGF1R, IGLL5, IKBIP, IKBKE, IL16, IL21R, IL27RA, IL2RG, IL4R, ILF3, ILK, IMP4, IMPDH2, INPP5D, INPP5F, INSIG1, INTS11, IQGAP1, IRAG2, IRF2BP2, IRF8, ISG20, ISOC2, ITGA4, ITGA6, ITGAE, ITGB1, ITGB2, ITM2B, ITM2C, ITPA, ITSN2, IVNS1ABP, JAK1, JCHAIN, JMJD1C, JPT1, JSRP1, JTB, JUN, JUNB, JUND, KAT6B, KATNAL1, KBTBD8, KCNK6, KDELR1, KDELR2, KDM4B, KDM5A, KDM6B, KGD4, KHDRBS1, KIF22, KIF2A, KIF5B, KIFC1, KLF10, KLF13, KLF2, KLF3, KLF6, KLHL24, KLHL5, KLHL6, KMO, KMT2A, KMT2E, KPNA2, KPNB1, KRAS, KRTCAP2, KTN1, KYNU, LAGE3, LAMTOR1, LAMTOR2, LAMTOR3, LAMTOR5, LAP3, LAPTM4A, LAPTM5, LASP1, LAT2, LBH, LBR, LCK, LCP1, LDHA, LDHB, LDLRAD4, LEPROTL1, LGALS1, LGALS9, LGMN, LILRB1, LIMD2, LIME1, LIMS1, LITAF, LMAN1, LMAN2, LMNA, LMNB1, LMO2, LNPEP, LPCAT1, LPIN1, LPP, LPXN, LRCH1, LRCH3, LRP10, LRPAP1, LRR1, LRRC59, LRRFIP1, LSM10, LSM14A, LSM2, LSM3, LSM4, LSM5, LSM6, LSM7, LSM8, LSP1, LTA4H, LTAP1, LTB, LY6E, LY75, LY86, LY9, LY96, LYN, LYPLA1, LYPLAL1, LYRM4, LYSMD2, LYST, M6PR, MACROH2A1, MAD2L1, MAD2L2, MAF1, MAGOH, MAN1A1, MANBA, MANF, MAP1LC3B, MAP1S, MAP2K1, MAP2K3, MAP3K8, MAP4K1, MAP4K2, MAP4K4, MAPK1IP1L, MAPRE1, MAPRE2, MARCKS, MARCKSL1, MAT2A, MBD4, MBNL1, MBNL2, MBP, MCL1, MCM3, MCM5, MCM7, MCOLN2, MCRIP1, MCTP2, MCTS1, MCUB, MCUR1, MDFIC, MDH1, MDH2, MDM4, MECP2, MED10, MED28, MED30, MEF2A, MEF2B, MEF2C, MEI1, MESD, METAP2, METTL21A, METTL26, MFAP1, MFHAS1, MGAT1, MGMT, MICAL3, MICOS10, MICU2, MIDN, MIEN1, MIF, MIOS, MIS18BP1, MKI67, MKNK2, MLEC, MLF2, MMADHC, MME, MOB1A, MOB1B, MOB3A, MOB4, MORF4L1, MPC1, MPC2, MPLKIP, MPST, MRPL11, MRPL13, MRPL14, MRPL15, MRPL16, MRPL17, MRPL18, MRPL20, MRPL21, MRPL22, MRPL27, MRPL28, MRPL34, MRPL36, MRPL37, MRPL38, MRPL4, MRPL40, MRPL41, MRPL42, MRPL43, MRPL47, MRPL51, MRPL52, MRPL55, MRPL57, MRPL9, MRPS11, MRPS12, MRPS14, MRPS15, MRPS16, MRPS18C, MRPS21, MRPS24, MRPS33, MRPS34, MRPS5, MRPS6, MRPS7, MS4A1, MS4A12, MSH6, MSI2, MSL2, MSN, MT-ATP6, MT-ATP8, MT-CO1, MT-CO3, MT-CYB, MT-ND1, MT-ND2, MT-ND3, MT-ND4, MT-ND4L, MT2A, MTCH1, MTCH2, MTDH, MTF2, MTHFD2, MTHFS, MTMR14, MTPN, MTSS1, MX1, MYADM, MYBL1, MYBL2, MYC, MYCBP, MYCBP2, MYDGF, MYH9, MYL12A, MYL12B, MYL6, MYL6B, MYO1E, MYO9A, MZB1, MZT1, MZT2A, MZT2B, N4BP2L2, NAA10, NAA38, NAA50, NAA80, NACA, NAMPT, NANS, NAP1L1, NAP1L4, NASP, NBEAL1, NCAPG, NCAPH, NCF1, NCK1, NCKAP1L, NCLN, NCOA3, NCOA7, NCOR1, NCOR2, NCR3, NDUFA1, NDUFA10, NDUFA11, NDUFA12, NDUFA13, NDUFA2, NDUFA3, NDUFA6, NDUFA7, NDUFA8, NDUFAB1, NDUFAF3, NDUFAF8, NDUFB1, NDUFB10, NDUFB11, NDUFB2, NDUFB3, NDUFB4, NDUFB5, NDUFB6, NDUFB7, NDUFB9, NDUFC1, NDUFS3, NDUFS5, NDUFS6, NDUFS7, NDUFS8, NDUFV1, NDUFV2, NEDD8, NEIL1, NEK6, NELFE, NET1, NFAT5, NFATC1, NFE2L2, NFKB1, NFKB2, NFKBIA, NFKBID, NFYC, NGLY1, NHERF1, NHP2, NIBAN1, NIBAN3, NIN, NIP7, NKTR, NME1, NME2, NOA1, NOL7, NONO, NOP10, NOP53, NOP58, NOP9, NOPCHAP1, NPAT, NPC2, NPM1, NR1H2, NR3C1, NR4A1, NR4A2, NR4A3, NRROS, NSA2, NSD3, NSMCE1, NSMCE3, NUBP1, NUBP2, NUCB1, NUCB2, NUCKS1, NUCLEOLIN, NUDC, NUDT1, NUDT11, NUDT21, NUDT5, NUF2, NUGGC, NUSAP1, NUTF2, NXPE3, NXT1, OAZ1, OCIAD2, ODC1, OFD1, OGA, OGG1, OLA1, ORAI2, ORC6, OSBPL8, OSER1, OST4, OSTC, OSTF1, OTUB1, OTULIN, P2RX5, P2RY10, P2RY8, P4HB, PA2G4, PABPC1, PACS1, PAF1, PAFAH1B1, PAFAH1B3, PAG1, PAICS, PAIP2, PAK2, PANK2, PAPOLA, PARK7, PARN, PARP1, PARP14, PARP15, PAX5, PCBP1, PCBP2, PCED1B, PCLAF, PCM1, PCMT1, PCNA, PCNP, PDAP1, PDCD10, PDCD2, PDCD4, PDCD5, PDCD6, PDCD6IP, PDE4B, PDE4D, PDE7A, PDGFD, PDHB, PDIA3, PDIA4, PDIA6, PDK1, PDLIM1, PDLIM2, PDXK, PEA15, PEBP1, PECAM1, PEG10, PER1, PET100, PEX5, PFDN2, PFDN4, PFDN5, PFKFB3, PFKL, PFN1, PGAM1, PGK1, PGLS, PGP, PHACTR1, PHB1, PHB2, PHF1, PHF19, PHF20, PHF6, PHGDH, PHPT1, PHTF2, PIK3AP1, PIK3CG, PIK3IP1, PIKFYVE, PIM1, PIM2, PIM3, PIN1, PIP4K2A, PITPNC1, PKIG, PKM, PKMYT1, PLAC8, PLCG2, PLD3, PLD4, PLEK, PLEKHA2, PLEKHF2, PLEKHG1, PLEKHJ1, PLIN2, PLIN3, PLK1, PLP2, PLPP5, PM20D2, PMAIP1, PMPCB, PMVK, PNISR, PNKD, PNN, PNPLA8, PNRC1, PNRC2, POLD2, POLD4, POLDIP2, POLR1D, POLR1F, POLR2A, POLR2E, POLR2F, POLR2G, POLR2H, POLR2I, POLR2J, POLR2L, POMP, POP5, POP7, POU2AF1, POU2F2, PPA1, PPDPF, PPHLN1, PPIA, PPIB, PPIG, PPIH, PPM1G, PPP1CA, PPP1CB, PPP1CC, PPP1R11, PPP1R12A, PPP1R16B, PPP1R18, PPP1R2, PPP1R7, PPP2CA, PPP2R1A, PPP2R2A, PPP2R5C, PPP3CC, PPP4C, PPP4R2, PPP6C, PRAG1, PRC1, PRDM1, PRDM11, PRDM2, PRDX1, PRDX2, PRDX3, PRDX4, PRDX5, PRDX6, PREB, PRELID1, PRKAR1A, PRKCB, PRKCD, PRKCSH, PRKD3, PRKDC, PRKRA, PRMT1, PRNP, PRPF38A, PRPF40A, PRPSAP2, PRR13, PRRC2C, PRRG4, PSAP, PSIP1, PSMA2, PSMA3, PSMA4, PSMA5, PSMA6, PSMA7, PSMB1, PSMB10, PSMB11, PSMB2, PSMB3, PSMB4, PSMB5, PSMB6, PSMB7, PSMB8, PSMB9, PSMC3, PSMC5, PSMD13, PSMD14, PSMD2, PSMD3, PSMD4, PSMD6, PSMD7, PSMD8, PSMD9, PSME2, PSMG2, PSPC1, PTBP1, PTDSS1, PTEN, PTGES3, PTK2, PTK2B, PTMA, PTP4A1, PTP4A2, PTP4A3, PTPN1, PTPN18, PTPN6, PTPRC, PTPRCAP, PTRHD1, PTS, PTTG1, PUF60, PXK, PYCR1, QPCT, R3HDM4, RAB10, RAB11A, RAB11FIP1, RAB14, RAB1B, RAB30, RAB31, RAB3GAP1, RAB3GAP2, RAB4A, RAB5C, RAB5IF, RAB7A, RAB8B, RABAC1, RABEP1, RABGAP1, RABGAP1L, RABGEF1, RAC1, RAC2, RACK1, RAD17, RAD21, RAD23A, RAD23B, RAD51AP1, RAD51C, RAD9A, RALA, RALGPS2, RALY, RAMAC, RAN, RANBP1, RANBP2, RAP1A, RAP1B, RAPGEF5, RARA, RASGEF1B, RASGRP2, RASGRP3, RASL11A, RASSF5, RASSF6, RB1, RBBP4, RBBP7, RBBP8, RBIS, RBKS, RBM17, RBM22, RBM23, RBM25, RBM3, RBM38, RBM39, RBM4, RBM42, RBM6, RBM8A, RBMX, RBX1, RC3H2, RCSD1, REEP5, REL, RELB, RER1, RESF1, REXO2, RFC1, RFC2, RFC4, RFTN1, RFXANK, RGS1, RGS10, RGS13, RGS16, RGS19, RGS2, RHOA, RHOF, RHOG, RHOH, RILPL2, RIOK3, RIPK2, RIPOR2, RMI2, RNASE6, RNASEH2A, RNASEH2C, RNASET2, RNF10, RNF121, RNF138, RNF144B, RNF19A, RNF41, RNPS1, RO60, ROCK1, ROMO1, RPA1, RPA3, RPAIN, RPAP3, RPIA, RPL10, RPL10A, RPL11, RPL12, RPL13, RPL13A, RPL14, RPL15, RPL17, RPL18, RPL18A, RPL19, RPL21, RPL22, RPL22L1, RPL23, RPL23A, RPL24, RPL26, RPL26L1, RPL27, RPL27A, RPL28, RPL29, RPL3, RPL30, RPL31, RPL32, RPL34, RPL35, RPL35A, RPL36, RPL36A, RPL37, RPL37A, RPL38, RPL39, RPL39L, RPL4, RPL41, RPL5, RPL6, RPL7, RPL7A, RPL8, RPL9, RPLP2, RPN1, RPN2, RPRD1B, RPS10, RPS11, RPS12, RPS13, RPS14, RPS15, RPS15A, RPS16, RPS17, RPS18, RPS19, RPS19BP1, RPS2, RPS20, RPS21, RPS23, RPS24, RPS25, RPS26, RPS27, RPS27A, RPS27L, RPS28, RPS29, RPS3, RPS3A, RPS4X, RPS4Y1, RPS5, RPS6, RPS6KB2, RPS7, RPS8, RPS9, RPSA, RRAGA, RRAGC, RRAS2, RRBP1, RRM2, RRM2B, RRP7A, RSL1D1, RSL24D1, RSRC2, RSRP1, RSU1, RTF2, RTN3, RTRAF, RUBCNL, RUNX3, RUVBL2, RWDD1, S100A10, S100A11, S100A4, S100A6, S1PR1, S1PR2, SAE1, SAMSN1, SAP18, SAR1B, SARAF, SARNP, SASH3, SAT1, SATB1, SBDS, SC5D, SCAF11, SCAF4, SCAND1, SCARB1, SCIMP, SCP2, SCPEP1, SDC1, SDCBP, SDF2L1, SDF4, SDHB, SDHC, SDHD, SEC11A, SEC11C, SEC13, SEC14L1, SEC24A, SEC24D, SEC61A1, SEC61B, SEC61G, SEC63, SEL1L, SEL1L3, SELENOH, SELENOM, SELENOS, SELENOT, SELENOW, SELL, SELPLG, SEMA4A, SEMA7A, SEPHS2, SERBP1, SERF2, SERPINB1, SERPINB9, SERTAD1, SESN3, SET, SETDB2, SF1, SF3A1, SF3A2, SF3B1, SF3B2, SF3B5, SF3B6, SFPQ, SFT2D1, SGK1, SGPP1, SH3BGRL, SH3BGRL3, SH3BP5, SH3KBP1, SH3TC1, SHCBP1, SHKBP1, SHMT2, SHOC2, SIAH2, SIDT1, SIL1, SINHCAF, SIT1, SIVA1, SKA2, SKAP2, SKIL, SKP1, SKP2, SLAIN2, SLAMF1, SLAMF7, SLBP, SLC15A4, SLC16A3, SLC17A9, SLC1A1, SLC25A3, SLC25A31, SLC25A32, SLC25A33, SLC25A39, SLC25A4, SLC25A41, SLC25A5, SLC25A51, SLC25A6, SLC2A3, SLC2A5, SLC30A4, SLC30A5, SLC35B1, SLC38A1, SLC38A10, SLC38A11, SLC38A5, SLC39A7, SLC44A1, SLC44A2, SLC49A4, SLC52A2, SLC5A3, SLC7A5, SLIRP, SLTM, SMAP2, SMARCA4, SMARCB1, SMARCC1, SMC2, SMC3, SMC4, SMC5, SMCHD1, SMDT1, SMG1, SMIM14, SMIM20, SMPDL3B, SMS, SNAP23, SND1, SNF8, SNN, SNRNP25, SNRNP70, SNRPA, SNRPA1, SNRPB, SNRPB2, SNRPC, SNRPD1, SNRPD2, SNRPD3, SNRPE, SNRPF, SNRPG, SNU13, SNX1, SNX17, SNX2, SNX21, SNX22, SNX29, SNX3, SNX31, SNX5, SNX8, SNX9, SOCS1, SOD1, SON, SORL1, SP100, SP110, SP140, SPAG4, SPAG5, SPATS2, SPC25, SPCS1, SPCS2, SPCS3, SPI1, SPIB, SPOCK2, SPRING1, SPTAN1, SPTSSA, SRA1, SRD5A1, SREBF2, SRGN, SRI, SRM, SRP14, SRP72, SRP9, SRPRA, SRPRB, SRRM1, SRSF1, SRSF10, SRSF11, SRSF2, SRSF3, SRSF5, SRSF7, SRSF9, SS18, SS18L2, SSB, SSBP1, SSBP2, SSH2, SSNA1, SSR1, SSR2, SSR3, SSR4, SSRP1, ST13, ST14, ST3GAL1, ST6GAL1, ST6GALNAC4, ST8SIA4, STAG3, STAP1, STARD7, STAT3, STAT6, STIM2, STIP1, STK17A, STK17B, STK4, STK40, STMN1, STMP1, STOML2, STRAP, STRBP, STT3A, STX12, STX5, STX7, SUB1, SUGCT, SUGT1, SUMO1, SUMO2, SUPT4H1, SURF4, SUSD3, SWAP70, SYAP1, SYBU, SYF2, SYK, SYNCRIP, SYNE1, SYNE2, SYNGR2, SYPL1, SYS1, SYT11, SYVN1, TACC1, TADA3, TAF15, TAF1D, TAF7, TAF9, TAGLN2, TALDO1, TANK, TAP1, TBC1D1, TBCA, TBCB, TBPL1, TCEA1, TCF19, TCF4, TCL1A, TCP1, TCP11, TEC, TECR, TENT5C, TERF2, TERF2IP, TFDP1, TGFB1, TGFBR2, TGIF1, THOC2, THOC3, THOC7, THRAP3, TIAL1, TIFA, TIMCC, TIMM10, TIMM13, TIMM17A, TIMM17B, TIMM8B, TIMP1, TIPARP, TIPRL, TK1, TKT, TLE5, TMA7, TMBIM1, TMC6, TMED10, TMED2, TMED3, TMED8, TMED9, TMEM106C, TMEM123, TMEM131, TMEM131L, TMEM147, TMEM154, TMEM156, TMEM160, TMEM165, TMEM167A, TMEM183A, TMEM208, TMEM243, TMEM256, TMEM258, TMEM50A, TMEM59, TMF1, TMPO, TMSB10, TMSB4X, TMUB1, TMX1, TNF, TNFRSF13B, TNFRSF13C, TNFRSF14, TNFRSF17, TNFRSF1B, TNIP1, TNIP2, TNRC6B, TOMM20, TOMM22, TOMM40, TOMM5, TOMM7, TOP1, TOP2A, TOR3A, TOX, TP53INP1, TPD52, TPGS2, TPI1, TPM3, TPM4, TPRKB, TPST2, TPT1, TPX2, TRA2A, TRA2B, TRAF4, TRAF7, TRAM1, TRAPPC1, TRAPPC2L, TRIB1, TRIM22, TRIM38, TRIP13, TRIR, TROAP, TSG101, TSLIG1, TSPAN13, TSPO, TSTD1, TTC3, TUBA1A, TUBA1B, TUBA1C, TUBA4A, TUBB, TUBB1, TUBB2A, TUBB3, TUBB4B, TUBG1, TUFM, TUT7, TWF2, TXN, TXN2, TXNDC11, TXNDC15, TXNDC17, TXNDC5, TXNIP, TXNL1, TXNL4A, TXNRD1, TYMS, U2AF1, U2AF2, UBA1, UBA2, UBA5, UBA52, UBAC2, UBALD1, UBAP1, UBAP2, UBB, UBE2A, UBE2B, UBE2C, UBE2D2, UBE2D3, UBE2E1, UBE2E2, UBE2G1, UBE2H, UBE2I, UBE2J1, UBE2K, UBE2L3, UBE2N, UBE2R2, UBE2S, UBE2T, UBE2V1, UBE2V2, UBE3A, UBL5, UBL7, UBQLN1, UBR5, UBR7, UBXN1, UBXN11, UCHL1, UCHL5, UCP2, UFD1, UGCG, UGP2, UHRF2, UIMC1, UQCC2, UQCR10, UQCR11, UQCRB, UQCRC1, UQCRC2, UQCRFS1, UQCRH, UQCRQ, URM1, USP1, USP11, USP12, USP22, USP34, USP36, USP48, USP53, USP6NL, USP7, UTRN, UVRAG, UXT, VAMP8, VAPA, VASP, VCPKMT, VDAC1, VDAC2, VDAC3, VEZT, VGLL4, VHL, VIM, VMA22, VNN2, VOPP1, VPREB3, VPS28, VPS29, VPS37B, VSIR, WAC, WAPL, WAS, WASF2, WASHC4, WBP2, WDR1, WDR18, WDR74, WDR77, WDR83OS, WIPF1, WIPI1, WSB1, WTAP, XBP1, XKR6, XPNPEP1, XPO1, XRCC5, XRCC6, YBX1, YBX3, YIF1A, YIF1B, YPEL5, YWHAB, YWHAE, YWHAH, YWHAQ, YWHAZ, YY1, ZBP1, ZBTB20, ZBTB38, ZC3H12A, ZC3H15, ZC3HAV1, ZCCHC10, ZCCHC7, ZCRB1, ZDHHC12, ZFAND3, ZFAND4, ZFAND6, ZFP36, ZFP36L1, ZFP36L2, ZNF106, ZNF207, ZNF24, ZNF296, ZNF318, ZNF331, ZNF428, ZNF580, ZNF581, ZNF593, ZNF608, ZNF706, ZNG1A, ZNG1E, ZNHIT1, ZNRD2, ZWINT, ZYX
Column: 13293_2024_598_MOESM9_ESM.xlsx-S11_B_celltype_marker_gene-Unnamed_0

Paper: PMC10941500 (part 3 of 5)
